Paper: PMC5743386
Source: Rummagene, which extracts columns of genes from supplementary tables. Genes are given as human symbols even where the study used another organism, and not in the table's order.

Column: ijo-52-01-0067.nxml--Gene_symbol
Caption: 28 genes, down-regulated were expressed at least by 2.5-fold compared with the untreated control (**Table I**)  The >2.5-fold changes in mRNA levels in MDA-MB-231 cells following a 24-h treatment with 10 μM MTH-3 as identified using DNA microarrayHSPA6ZFAND2APPP1R15AMMP10RN7SKIL12AABL2DUSP1CCL26DUSP2HMOX1EID3GEMMT4MYCT1DNAJB9SAT1ATF3C3orf52DDIT3OSGIN1MALAT1GDF15AKR1C1|LOC101060798SESN2FRS2MMP1VIMPCLUDNAJB4RC3H1RMND5ADNAJC3CDKN1AAKR1C3|AKR1C1SLC3A2CLCF1SRGNHMGCS1SLC6A6HSPA1BCLK1FKBP4TCF21DNAJB1SENP5TRIB3C21orf91ZBTB21AKR1C1C18orf25GADD45BZNF77SMIM13RND3HSPA5ZNF121BRF2SIK1ATP2A2DUSP5HSPA1ASLC25A25NFKBIBMETTL7ABBS2TOP2AMARCKSPHLDA1MXD3H1F0LMNB1ETV1GPR39FAM20CLRRC45F2RPIF1ARF6NRP1GNG2TXNIP|LOC101060503CCDC85BOMA1FANCFCTDSP1CBY1PDP1CENPIPDGFCLOC100134259
Genes (85): GPR39, TCF21, HSPA6, MMP10, DNAJB1, SELENOS, BRF2, PDGFC, GADD45B, DNAJB4, DDIT3, IL12A, H1-0, MXD3, ARF6, DNAJC3, FRS2, LRRC45, AKR1C1, PPP1R15A, HSPA5, CCDC85B, TRIB3, HMGCS1, DUSP2, ARK2N, ZBTB21, HSPA1A, PIF1, ETV1, NFKBIB, CLCF1, HMOX1, LMNB1, C3orf52, CLU, MYCT1, SENP5, EID3, RND3, NRP1, ZFAND2A, DNAJB9, ABL2, DUSP5, MT4, ZNF121, HSPA1B, RMND5A, ATP2A2, FANCF, OMA1, ZNF77, PDP1, FAM20C, CDKN1A, C21orf91, ATF3, RC3H1, FKBP4, GEM, SMIM13, MMP1, CENPI, GDF15, TMT1A, TOP2A, F2R, SIK1, OSGIN1, SLC3A2, PHLDA1, CTDSP1, SRGN, BBS2, SESN2, SAT1, SLC6A6, GNG2, DUSP1, SLC25A25, MARCKS, CLK1, CBY1, CCL26
